Source: Rummagene, which extracts columns of genes from supplementary tables. Genes are given as human symbols even where the study used another organism, and not in the table's order.

Genes (17): IFNG, IL13, HTR2C, IL4, SHROOM3, CSF2, SPTBN5, ENTPD5, MAL, CXCL12, TOLLIP, NUP54, HSPB1, IRF1, FLVCR2, IL17F, SPOPL
Column: 1297-9716-42-84.nxml--gene_symbols_gene_region

Paper: PMC3150263
